Gene lists read by software from the paper's tables and supplementary files (Rummagene). Names were converted to human gene symbols, whatever the organism studied; row order is not kept.

Genes (7): AP4B1 MGMT NEIL3 PRKDC RTEL1 UBXN6 XRCC5
Column: 1746-1596-8-83.pdf-3-Gene; 1746-1596-8-83.nxml--Gene
Caption: A total of 629 cases (**3**)  Tagging SNPs information that were examinedAP4B1MGMTNEIL3PRKDCRTEL1UBXN6XRCC5

Paper: PMC3661361
